Paper: PMC12779732 (part 1 of 3)
Gene lists read by software from the paper's tables and supplementary files (Rummagene). Names were converted to human gene symbols, whatever the organism studied; row order is not kept.

Column: 125_2025_6605_MOESM1_ESM.pdf-0-Gene
Genes (22): ABCC8 ARX CHGA FOXA2 GCG GCK GLP1R INS KCNJ11 MAFB NEUROD1 NEUROG3 NKX2-2 NKX6-1 PCSK1 PCSK2 PDX1 POU5F1 SLC2A2 SST TBP UCN3

Column: 125_2025_6605_MOESM2_ESM.xlsx-ESM_table_5-ESM_table_5_Differentially_expressed_genes_in_each_cluster_identified_by_single-cell_RNA-seq_of_S7W4_SC-islets
Genes (985): ABCA3 ABHD2 ABLIM1 ABRACL ACAP3 ACVR1B ACVR1C ADAMTS5 ADAP2 ADGRG2 ADGRL1 ADH5 ADH6 ADRA2A AFDN AFF3 AFP AGPAT4 AGT AKAP12 AKR1A1 AKT1 AKT3 ALCAM ALDH1A1 ALG2 ALPK3 AMBP AMIGO2 AMN AMOTL1 AMPH ANAPC5 ANK3 ANKRD11 ANXA2 ANXA5 ANXA6 AOPEP AP1S2 APCDD1 APOB APOC1 APOH APP AQP10 ARFGEF3 ARHGAP18 ARHGAP24 ARHGAP29 ARHGDIA ARHGEF2 ARID3A ARL6IP1 ARPC1B ARPC5 ARRDC4 ARSL ARX ASB9 ASCL1 ASCL2 ASIC4 ASPH ASS1 ASTN2 ATF4 ATP1B1 ATP2A3 ATP5MG ATP5MJ ATP6V0B ATRAID AUTS2 B2M B3GAT1 BACE2 BASP1 BAZ2B BCAM BCAT2 BEX1 BEX3 BICD1 BSCL2 BSG BTBD3 BTG1 BTG2 BTG3 BUB3 BZW2 C12orf75 C14orf132 C1QL1 C1QTNF4 C21orf91 C2CD4A C2CD4B CACNA1A CACNA1D CACNA2D1 CADM1 CADM2 CADPS CALB2 CALD1 CALML4 CALU CAMK1D CAPG CAPN1 CAPZB CASK CAST CASZ1 CBLN1 CBX3 CBX6 CCDC167 CCDC34 CCDC50 CCDC88C CCND2 CCNI CCNY CCS CCSER1 CD164 CD24 CD63 CD68 CD99 CDC42EP3 CDCP1 CDH1 CDH17 CDH8 CDHR3 CDK14 CDK5R2 CDKAL1 CDKN1C CEBPB CEBPD CELF4 CEP170 CH25H CHD3 CHD7 CHGA CHID1 CHKA CIROZ CKB CLCN3 CLDN4 CLINT1 CLTB CLU CMIP CMTM6 CNKSR3 CNN3 COA3 COL27A1 COL5A2 COX17 COX8A COXFA4 COXFA4L3 CPE CPQ CRH CRIP1 CRIP2 CRMP1 CRYBA2 CSNK1E CSRNP3 CSRP1 CSTB CTBP2 CTDSPL CTNNA2 CTNND2 CTSZ CTTNBP2 CTXN1 CXADR CXCL12 CXXC4 CXXC5 CYBA CYFIP2 CYRIB CYSTM1 DAAM1 DACH2 DAD1 DBN1 DCAF16 DCAF7 DCC DCTN1 DCTN2 DCX DDC DDIT3 DDIT4 DGKH DHRS2 DHRS7 DHX32 DISP3 DLGAP4 DLK1 DMAC1 DMKN DNAJB9 DNAJC10 DNAJC12 DNPH1 DOCK10 DOK6 DPM3 DPP4 DPP7 DPYSL2 DPYSL5 DSC2 DSP DST DSTN DTNA DUSP16 DUSP8 DUT DYNC1H1 DYNC1I2 DYNC1LI2 DYRK2 ECE1 EDARADD EDF1 EEF1A2 EEF1D EGFL7 EIF1 EIF2S2 EIF4A1 EIF4A2 EIF4EBP1 EIF4G3 ELAPOR1 ELAVL3 ELAVL4 ELL2 ELOB EMC10 EMP3 ENAH ENC1 ENHO ENO1 ENO2 ENPP2 EPAS1 EPB41L1 EPB41L3 EPHX2 EPRS1 ERI3 ERICH5 ERO1B ERP29 ESRRG ETNK1 ETS2 ETV1 EVL EXOC5 EZR F10 FABP5 FAM107B FAM3C FARP1 FAT1 FAT3 FBRSL1 FBXO17 FEV FGF14 FGFR1 FLVCR1 FNBP1L FNDC3A FOCAD FOXP1 FRMD4B FRRS1L FRY FXYD2 FXYD3 FXYD6 G6PC2 GABRA2 GABRB3 GADD45G GALNT14 GAP43 GAPDH GAREM1 GAS2L3 GBA2 GC GCG GDAP1 GFPT1 GGCT GHRL GJB1 GLG1 GLIS3 GLP1R GLS GLTPD2 GLUL GNA11 GNAI1 GNAI2 GNAO1 GNAS GNG2 GNG3 GOLGB1 GOLM1 GPC3 GPD2 GPI GPR37 GPX3 GRAMD1A GRIA3 GRIA4 GRIN3A GRN GRSF1 GSTA4 GTF3A GTF3C1 GUCY1A2 H1-0 H2AJ H2AZ1 H4C3 HACD1 HADH HCFC1R1 HDLBP HEBP2 HERPUD1 HES1 HES4 HES6 HEXA HIF1A HIGD1A HINT1 HIPK3 HLA-A HLA-C HMGN3 HOPX HS3ST4 HSBP1 HSP90AA1 HSPA2 HSPA5 HSPE1 HTATSF1 HYOU1 IAPP ID2 IDH1 IDS IFI27L2 IFI6 IFIH1 IGF1R IGF2BP2 IGFBP2 IGFBP3 IGFBP5 IGFBP7 IGSF1 IL13RA1 IL6R ILK IMPA2 INA INPPL1 INS INSM1 IQGAP1 IQGAP2 IRF2BPL IRX1 IRX2 ITGA1 ITGB1 ITM2B ITPR1 ITPR2 ITPR3 JAK1 JPT1 JUN JUNB JUND JUP KATNAL1 KCNH5 KCNJ3 KCNJ8 KCNK16 KCNMA1 KCNS3 KCTD12 KDM5B KIAA0408 KIF12 KIF1A KIF21A KIF3A KIF5A KIF5C KISS1R KLB KLC1 KLF13 KLF5 KLF6 KLHDC8B KMT2C KPNA2 KRT18 KRT19 KRT7 KRT8 LAMTOR5 LAPTM4B LARP1 LCOR LCORL LDHA LDLRAD3 LDLRAP1 LENG8 LGALS2 LHFPL6 LIMA1 LIMS1 LMAN1 LMAN2 LMNA LMX1A LPAR1 LPIN1 LRATD1 LRATD2 LRFN2 LRPAP1 LRRC4C LRRN2 LRRN3 LSAMP LTBP3 LY6E LY6H LZTS1 MAB21L4 MAFB MAGED2 MAGI2 MAL2 MANF MAP1A MAP1B MAP1LC3A MAP2 MAP2K6 MAP4 MAPK8IP1 MAPKAPK2 MAPT MARCKSL1 MBD2 MBNL2 MCL1 MDGA1 MEIS2 MEST METRN MFAP4 MGAT4A MGLL MGST1 MICOS10 MIDN MITF MLEC MLLT11 MLXIPL MME MNX1 MOB1B MORF4L2 MOSPD2 MPC2 MPP1 MSN MT-ATP6 MT-ATP8 MT-CO2 MT-CYB MT-ND1 MT-ND2 MT-ND3 MT-ND4 MT-ND4L MT-ND5 MT1F MTCL3 MTDH MTHFD2 MTPN MTSS1 MYH14 MYO1C MYO5A MYT1 MYT1L NAA20 NACA NACAD NAGK NAIP NARF NARS1 NAV3 NBEA NBL1 NCAM1 NCKAP5 NDRG1 NDUFA1 NDUFA13 NDUFA7 NDUFAF8 NDUFB1 NDUFC1 NEBL NEFL NEFM NENF NEXMIF NFASC NHERF1 NIN NKX2-2 NKX6-1 NMB NONO NPAS3 NPC2 NPNT NPTX2 NPW NR4A1 NR4A2 NRCAM NRXN3 NSD3 NSG1 NSG2 NT5DC3 NTM NTNG2 OCIAD2 OLFM2 ONECUT2 ONECUT3 OPTN OSTC OTULINL P4HB PALM2AKAP2 PAM PARM1 PARP1 PARVB PAX4 PBLD PCDH10 PCDH20 PCDH7 PCLO PCMT1 PCNX2 PCP4 PCSK1 PCSK2 PCYOX1 PDE3B PDIA4 PDK3 PDK4 PDLIM4 PDX1 PEG10 PEMT PERP PGM2L1 PGPEP1 PHACTR2 PHACTR4 PHF14 PHGDH PHPT1 PIGT PIP5K1B PIPOX PITHD1 PITPNB PITPNM1 PKIA PKIB PLAGL1 PLCL1 PLCXD3 PLD3 PLD5 PLEKHA1 PLEKHA5 PLEKHG3 PLIN2 PLIN3 PLK2 PLXNA2 PLXNA3 PLXNC1 POU6F2 PPDPF PPP1R14B PPP1R1A PPP1R3B PPP3CA PRDX1 PRDX4 PRKAR2A PRKCH PRLR PRMT9 PROM1 PRPH PRRC2B PRSS23 PRUNE2 PSAT1 PSD3 PSIP1 PSMA7 PSMC3 PSMD1 PSMD2 PSMD7 PSME4 PTBP3 PTGER3 PTOV1 PTP4A2 PTPN3 PTPRF PTPRM PTPRN PTPRN2 PTPRT PTTG1 PVR QPCT QPRT R3HDM4 RAB11FIP1 RAB15 RAB27A RAB3B RAB3C RAB6B RABAC1 RABL6 RAMP1 RAMP2 RANBP2 RAP1B RASA4 RASD1 RASGRP1 RASSF6 RB1CC1 RBP1 RCN1 RCN2 RDH10 REEP1 RELL1 RET RETREG1 RGL1 RGS2 RGS4 RHOC RHOD RHOU RNASEK RND3 RNF150 RNF187 RNF213 RNF220 ROBO1 ROBO2 RPL10 RPL23 RPL27 RPL3 RPN2 RPS27A RPS6KA3 RRBP1 RTN3 RTN4 RUFY3 RUNDC3A RUNX1T1 S100A10 S100A11 S100A13 S100A6 S100Z SAMD11 SCAMP5 SCD SCG5 SCGN SCN3A SCP2 SDC2 SDC4 SEC11A SEC11C SEC31A SEC61A1 SEC61B SELENOM SELENOW SEMA3A SEMA3C SEMA5A SEPTIN11 SERINC2 SERP1 SERPINA1 SERPIND1 SERPINE2 SERPINF2 SERPINI1 SERTM1 SERTM2 SESN3 SESTD1 SET SEZ6L SGCD SGO2 SGPL1 SGPP2 SH3BGRL3 SIX2 SKAP2 SLC12A5 SLC16A10 SLC16A9 SLC17A6 SLC18A1 SLC1A4 SLC25A24 SLC25A37 SLC25A5 SLC25A6 SLC29A1 SLC2A13 SLC2A3 SLC37A4 SLC38A1 SLC38A11 SLC38A2 SLC38A4 SLC39A14 SLC3A2 SLC44A1 SLC7A1 SLC7A2 SLC7A5 SLC7A8 SLC8A2 SLCO3A1 SLITRK1 SMARCA2 SMARCA4 SMARCC1 SMC2 SMCO4 SMIM14 SMIM24 SND1 SNRPN SNTG1 SOAT1 SOBP SORCS1 SORL1 SOX11 SOX4 SOX6 SPAG16 SPAG9 SPATA13 SPATS2L SPINK1 SPINK4 SPINT1 SPINT2 SPTBN1 SPTSSB SQSTM1 SRGAP3 SSBP3 SST SSTR1 SSTR2 SSX2IP ST8SIA4 STAC STMN1 STMN2 STMN4 STRBP STT3B STX1A STX3 STXBP1 STXBP5L SVIL SVOP SYCE1L SYNE1 SYNE2 SYNJ2 SYT11 SYT13 SYT4 SYTL1 TAGLN TAGLN2 TAGLN3 TAMALIN TBC1D1 TBC1D24 TBCA TBX3 TCAF1 TCEAL7 TCF4 TCTN1 TENM4 TENT5A TENT5C TES TFDP2 TGOLN2 TIAM1 TIMP2 TLE3 TLE5 TM7SF2 TMA7 TMED10 TMEM132A TMEM132B TMEM147 TMEM176A TMEM176B TMEM190 TMEM196 TMEM236 TMEM238 TMEM37 TMEM45B TMOD2 TMPRSS6 TMSB10 TMSB4X TMTC1 TNR TOMM6 TP53INP1 TPD52L1 TPH1 TPI1 TPM1 TPR TPST2 TRIM2 TRMT112 TSHZ1 TSHZ2 TSPAN1 TSPAN14 TSPAN5 TSTD1 TTC3 TTC39C TTLL7 TTR TUBA1A TUBA1B TUBB TUBB2A TUBB2B TUBB3 TUBB4B TXNIP UBC UBE2QL1 UBL3 UBL5 UBXN4 UCHL1 UCN3 UCP2 UGT2B7 UGT8 UNC13B UNC5C UNC5D UPK3BL1 UQCC2 USH1C USH2A VAC14 VAT1 VCAN VCP VEGFA VIL1 VIM VLDLR VSTM2A VSTM2L VWA5A WASF3 WLS WSB1 XBP1 YARS1 YBX1 YWHAB YWHAG YWHAZ ZBTB38 ZFHX3 ZFP36L1 ZNF503

Column: 125_2025_6605_MOESM2_ESM.xlsx-ESM_table_5-Unnamed_7
Genes (1153): AACS ABCC8 ABHD14B ABLIM1 ACAP3 ACLY ACSL1 ACTB ACTG1 ACVR1C ADAP2 ADCY2 ADGRG2 ADGRL1 ADGRL2 ADH5 ADH6 AGPAT4 AGT AIG1 AKAP12 AKR7A2 AKT1 ALCAM ALDH1A1 ALG2 ALPK3 AMACR AMIGO2 AMN AMOTL1 AMPH ANAPC16 ANK2 ANKRD6 ANKS1B ANP32A ANP32E ANXA11 ANXA2 ANXA4 ANXA6 AP1S2 AP3S1 APCDD1 APOA1 APOB APOE APOH APPL1 AQP10 AQP3 ARFGEF3 ARHGAP24 ARHGAP29 ARID3A ARL6IP1 ARLN ARPC3 ARRDC4 ARSL ARX ASAH1 ASAP1 ASB9 ASCL1 ASCL2 ASIC4 ASPH ASPNAT ASS1 ATOX1 ATP11A ATP1B1 ATP2A3 ATP5F1C ATP5IF1 ATP5MC2 ATP5MC3 ATP5ME ATP5MF ATP5MG ATP5MJ ATP5PB ATP5PD ATP5PF ATP6V0B ATP6V0E1 ATP6V1E1 ATP6V1F ATP6V1G1 ATP8B2 ATRAID B2M BACE2 BANF1 BASP1 BBLN BCAM BCAR3 BCAT2 BEX1 BEX2 BEX3 BEX4 BEX5 BIRC6 BMP5 BPNT2 BRI3 BRK1 BSCL2 BSG BTBD17 BTF3 BTG1 BTG2 C11orf58 C12orf75 C14orf132 C1QL1 C1QTNF4 C1orf21 C21orf91 C2CD4A C2CD4B C5 CACNA1A CACNA1D CACNA1E CACNA2D1 CADM1 CADM2 CADPS CADPS2 CALB2 CALCOCO2 CALM2 CALM3 CAMK1D CANX CAPZB CASR CAST CBLN1 CBX6 CCDC50 CCDC88C CCND1 CCND2 CCNL1 CCSER1 CD164 CD47 CD55 CD59 CD63 CD99 CDC42EP3 CDH1 CDH2 CDH8 CDHR3 CDK14 CDKN1C CGN CH25H CHD7 CHGA CHGB CHID1 CHKA CHM CHRNA5 CHST9 CIAO2B CIRBP CIROZ CITED2 CKB CKS1B CLCN3 CLDN4 CLSTN3 CLTA CLU CMIP CMTM6 CMTM8 CNBP CNIH2 CNKSR3 COA3 COL27A1 COL5A2 COL6A1 COL6A2 COMMD4 COMMD6 COMT COX17 COX20 COX5B COX6A1 COX6B1 COX6C COX7A2 COX7A2L COX7C COX8A COXFA4 COXFA4L3 CPM CPQ CRH CRIP1 CRMP1 CRYBA2 CSTB CTHRC1 CTNNA2 CTNNAL1 CTNND2 CTSA CTSL CTSZ CTXN1 CXADR CXCL12 CYBA CYFIP2 CYSTM1 DAAM1 DBI DBN1 DCDC1 DCX DCXR DDC DDT DDX5 DEK DGKB DHRS2 DIP2C DIRAS3 DKK3 DLK1 DMAC1 DMKN DMTN DNAJB6 DNAJB9 DNAJC10 DNAJC12 DNAJC3 DNAJC8 DNASE2 DNER DOCK10 DOK6 DPM3 DPP4 DPP7 DPYSL2 DPYSL5 DRAP1 DSC2 DSG2 DSP DST DTNA DUSP8 DYNLL1 ECEL1 ECI1 EDARADD EEF1A1 EEF1A2 EEF1B2 EGFL7 EGR1 EID1 EIF1 EIF3F EIF3K EIF4A2 EIF4A3 ELAPOR1 ELAVL3 ELL2 EMC10 EMC7 EML4 ENHO ENO1 ENO2 EPAS1 EPB41L1 EPCIP EPHX2 ERBB3 ERH ERO1B ERP29 ESRRG ETNK1 ETV1 EZR F10 FABP5 FAM107B FAM222A FAM227A FAM3C FAT1 FAT3 FAU FAXDC2 FBXO17 FBXO2 FCHSD2 FEV FFAR1 FGF12 FGFR1 FKBP11 FKBP1B FMN1 FMNL2 FNDC3A FOS FOSB FOXP1 FRMD4B FRRS1L FTH1 FXYD2 FXYD3 FXYD6 G6PC2 GABBR1 GABRA2 GADD45G GALNT14 GAP43 GAS2L3 GATA6 GC GCG GCGR GCH1 GCK GCLC GCNT2 GDAP1L1 GFOD2 GFPT1 GGCT GHRL GIP GLI3 GLIS3 GLO1 GLRX5 GLS GLUL GMPPA GNA11 GNAI2 GNAO1 GNAS GNG10 GNG3 GNG5 GPAA1 GPD1 GPI GPR37 GPRIN3 GPX3 GRIN3A GRINA GRN GSTA4 GSTM3 GSTO1 GSTO2 GSTP1 GTF2H5 GUCY1A2 GULP1 H1-0 H1-10 H1-2 H2AJ H2AZ1 H2AZ2 H2BC21 H3-3A H3-3B H4C3 HABP2 HADH HCN1 HDLBP HEBP1 HEBP2 HECTD4 HECW2 HEPACAM2 HERC5 HERPUD1 HES1 HES4 HEXA HIGD1A HIGD2A HINT1 HK1 HLA-A HLA-B HLA-C HLA-E HM13 HMGB1 HMGCLL1 HMGCS2 HMGN1 HMGN2 HMGN3 HNRNPA2B1 HNRNPD HNRNPDL HNRNPF HNRNPM HOPX HPCA HSBP1 HSD17B7 HSP90B1 HSPA2 HSPA5 HSPB1 HSPE1 HYCC1 HYOU1 IAPP ICA1L ID1 ID2 ID3 IDH2 IER2 IER3 IFIH1 IGF1R IGFBP2 IGFBP3 IGFBP5 IGFBP7 IGSF1 IGSF9B IMPA2 INS INSM1 IQGAP2 IRX1 IRX2 ISCA2 ISG15 ISL1 ISX ITGA1 ITGB1 ITM2B ITPR1 ITPR2 JPT1 JUNB JUND KATNAL1 KCND3 KCNH5 KCNJ16 KCNJ3 KCNK16 KCNMA1 KCNQ2 KCNS3 KCTD12 KDELR1 KIAA0408 KIF12 KIF1A KIF3B KIF5A KIF5C KLB KLF6 KLHDC8B KRT18 KRT19 LAMP1 LAMP2 LAMTOR4 LAMTOR5 LAPTM4A LAPTM4B LARP1 LDHA LDHB LDLRAP1 LENG8 LEPROT LGALS2 LGMN LHFPL6 LIMS1 LMAN1 LMAN2 LMO1 LMO2 LPGAT1 LPIN1 LRATD1 LRFN2 LRIG1 LRPAP1 LRRN3 LSM4 LSM7 LTBP3 LY6E LY6H LZTS1 M6PR MAB21L4 MACC1 MAFB MAGEL2 MAGI1 MAGT1 MAN1A1 MAN2A1 MANF MAP1A MAP1B MAP1LC3A MAP2 MAP6 MAPK8IP1 MAPRE2 MATN2 MBNL2 MCOLN3 MDK MED27 MEF2C MEIS2 METRN MFAP2 MGLL MGST1 MIA2 MICOS10 MISP MITF MLEC MLLT11 MLXIPL MOB1B MPC2 MPP1 MRPL20 MRPL33 MRPL41 MRPL43 MRPL51 MRPL57 MRPS6 MSI2 MT-ATP6 MT-ATP8 MT-CO2 MT-CYB MT-ND1 MT-ND2 MT-ND3 MT-ND4 MT-ND4L MTDH MTPN MXRA7 MYH14 MYL12A MYL12B MYO1C MYO3A MZT2B NAA20 NAXE NBEA NBL1 NCAM1 NDN NDRG1 NDRG2 NDRG4 NDUFA1 NDUFA11 NDUFA13 NDUFA2 NDUFA6 NDUFA7 NDUFAF3 NDUFAF8 NDUFB1 NDUFB2 NDUFB3 NDUFB5 NDUFC1 NDUFC2 NEDD8 NEFL NEFM NEGR1 NENF NEUROD1 NEXMIF NHERF1 NKX6-1 NLGN4X NMB NME4 NOVA1 NPAS3 NPC2 NPM1 NPNT NPTX2 NR2F1 NR4A1 NR4A2 NRCAM NREP NRP1 NRXN2 NSA2 NSG2 NT5C3A NTM NTNG2 NUCLEOLIN OBSL1 OCIAD2 OGFRL1 OLFM2 ONECUT2 OPTN ORAI3 OST4 OSTC OTULINL P4HB PALLD PALM2AKAP2 PAM PAPSS2 PARP14 PARVB PAX4 PAX6 PBX1 PBX3 PBXIP1 PCDH10 PCDH17 PCDH20 PCDH7 PCDH9 PCP4 PCSK1 PCSK2 PCYOX1 PDE1C PDIA4 PDK3 PDK4 PDLIM4 PDX1 PEBP1 PEG10 PEMT PERP PET100 PFDN2 PHACTR2 PHPT1 PIGT PIK3C2A PIPOX PKM PLAAT3 PLAC8 PLAGL1 PLCB4 PLCL2 PLCXD3 PLEKHA1 PLEKHA5 PLEKHG3 PLIN3 PLK2 PLOD2 PLPP3 PLPPR5 PLS3 PLXNA2 PLXNA3 PLXNC1 PNKD PNMA3 PNRC1 POLR2G POLR2J POLR2K POLR2L POMP PON2 POU6F2 PPDPF PPFIA3 PPIA PPIB PPM1K PPP1R1A PPP1R3B PPP3CA PRDX2 PRDX4 PRDX6 PRELID1 PRLR PRMT9 PROX1 PRPH PRUNE2 PRXL2A PSD3 PSMB6 PSMD8 PSME1 PTEN PTGER3 PTMA PTMS PTPN3 PTPRD PTPRF PTPRM PTPRN PTPRN2 PTPRT PTPRU PYURF QDPR QKI QPCT RAB13 RAB15 RAB29 RAB34 RAB3B RAB3C RALYL RAMP1 RAMP2 RAN RANBP1 RASD1 RASSF6 RBM39 RBM8A RBP1 RBP4 RBX1 REEP1 REEP2 REEP5 REV3L RFLNB RFX6 RGS17 RGS4 RHEB RIMBP2 RNASEH2C RNASEK RND3 RNF150 ROBO1 ROBO2 RORA RPL10A RPL11 RPL14 RPL15 RPL17 RPL18 RPL19 RPL21 RPL22 RPL23A RPL26 RPL27A RPL29 RPL30 RPL32 RPL34 RPL35 RPL35A RPL36A RPL37 RPL37A RPL38 RPL39 RPL41 RPL5 RPL7A RPL8 RPL9 RPLP1 RPN1 RPP21 RPS10 RPS12 RPS13 RPS14 RPS15 RPS15A RPS16 RPS17 RPS18 RPS19BP1 RPS2 RPS20 RPS21 RPS23 RPS24 RPS25 RPS26 RPS27 RPS27A RPS27L RPS28 RPS29 RPS3 RPS3A RPS4X RPS6 RPS7 RPS8 RRBP1 RUFY3 RUNDC3A RUNX1T1 S100A10 S100A11 S100A16 S100Z SAMD11 SAMD5 SAP18 SAT2 SBDS SCARB2 SCD SCG2 SCGN SCN3A SCP2 SDC2 SDC3 SDF2L1 SEC11A SEC11C SEC14L1 SEC14L6 SEC24D SEC31A SEC61A1 SEC61B SELENOH SELENOP SEM1 SEMA3A SEMA3C SEMA5A SEPTIN9 SERF2 SERINC2 SERINC5 SERPINA1 SERPIND1 SERPINE2 SERPINF2 SERPINI1 SESN3 SEZ6L SF3B6 SFRP1 SFSWAP SGCD SGO2 SH3BGRL3 SH3YL1 SIVA1 SKP1 SLC12A2 SLC12A5 SLC16A12 SLC16A7 SLC17A6 SLC18A1 SLC1A4 SLC25A29 SLC25A6 SLC29A1 SLC29A4 SLC2A13 SLC2A3 SLC30A8 SLC30A9 SLC33A1 SLC38A1 SLC3A2 SLC40A1 SLC4A10 SLC4A8 SLC6A17 SLC6A4 SLC7A1 SLC7A14 SLC7A2 SLC7A8 SLC9D1 SMARCA2 SMC2 SMC3 SMC4 SMCO4 SMDT1 SMIM24 SMIM26 SMIM32 SMPDL3B SND1 SNRNP25 SNRPB SNRPC SNRPD2 SNRPE SNRPF SNRPG SNRPN SNU13 SNX18 SNX3 SOBP SOD1 SORL1 SOX11 SOX6 SPART SPATS2L SPCS1 SPEG SPINK1 SPINK4 SPINT2 SPOCK3 SPTBN1 SPTSSB SRP14 SRSF3 SRSF5 SRSF7 SRSF9 SSBP1 SSR1 SSR4 SST SSTR2 SSTR3 ST18 ST6GALNAC5 STMN1 STMN2 STMN4 STT3B STX1A STXBP5L STXBP6 SUMF2 SUMO2 SURF4 SVOP SYCE1L SYDE2 SYF2 SYNE1 SYNE2 SYP SYPL1 SYT11 SYT2 SYT4 SYT7 SYTL1 TBCA TBX3 TCAF1 TCEAL3 TCEAL4 TCEAL7 TCN2 TCTN1 TENM2 TENT5A TESC TFPI2 THSD7A TIAM1 TIMM17B TIMP1 TJP2 TM4SF4 TM4SF5 TM7SF2 TMA7 TMBIM1 TMBIM4 TMBIM6 TMCC3 TMED4 TMED9 TMEM106C TMEM132A TMEM132B TMEM141 TMEM147 TMEM14B TMEM14C TMEM150C TMEM176A TMEM176B TMEM179B TMEM196 TMEM230 TMEM236 TMEM238 TMEM256 TMEM258 TMEM37 TMEM45B TMEM50A TMEM51 TMEM59L TMEM86B TMEM9 TMEM98 TMOD1 TMOD2 TMPO TMPRSS6 TMSB4X TMTC1 TNR TOMM5 TOMM6 TOMM7 TOX TPD52 TPD52L1 TPH1 TPM1 TPM4 TPT1 TRIOBP TRIR TRMT112 TRNP1 TSHZ1 TSPAN14 TSTD1 TTC3 TTR TUBA1A TUBA1B TUBB1 TUBB2B TUBB3 TUBB4B TUFM TUNAR TXNIP UBA52 UBE2I UBE2S UBL3 UBL5 UCHL1 UCP2 UGT8 UNC13B UNC5C UQCC2 UQCR10 UQCR11 UQCRH UQCRQ VAC14 VAMP8 VAPA VAT1 VDAC1 VDAC2 VEGFA VGF VIL1 VIM VLDLR VMP1 VPS25 VSTM2A VSTM2L VWA5A WARS1 WASF3 WDR25 WDR83OS WFS1 WLS WNT4 XBP1 YBX3 ZBTB38 ZDHHC12 ZDHHC14 ZFP36L1 ZNF395 ZNF706

Column: 125_2025_6605_MOESM2_ESM.xlsx-ESM_table_5-Unnamed_14
Genes (1613): AAK1 ABCA3 ABCA5 ABCC8 ABHD2 ABHD3 ABL1 ABLIM1 ACAP2 ACSF2 ACTN1 ACTR1A ACTR1B ACTR2 ACTR3 ACVR1B ACVR1C ADAMTS5 ADAMTSL3 ADAR ADCY1 ADCYAP1 ADGRG2 ADGRG4 ADGRV1 ADH1A ADH5 ADH6 ADORA2A ADRA2A AFDN AFF3 AFF4 AGO1 AGO3 AGPAT1 AGPAT2 AGPAT4 AGPAT5 AGT AHDC1 AHI1 AK1 AKAP11 AKAP12 AKAP9 AKR7A2 AKT3 ALCAM ALDH1A1 ALDH2 ALDOC ALG13 ALPK3 ALX1 AMACR AMBP AMER3 AMN AMOTL1 AMPD3 ANAPC5 ANGPT2 ANK2 ANK3 ANKIB1 ANKRD11 ANKRD12 ANKS1B ANXA2 ANXA5 ANXA6 AOPEP AP1B1 AP1S2 AP2B1 AP2M1 AP5M1 APC APCDD1 APOB APOC1 APOH APP APPL1 AQP10 ARF4 ARFGEF3 ARG2 ARHGAP18 ARHGAP20 ARHGAP24 ARHGAP29 ARHGAP32 ARHGAP5 ARHGDIA ARHGEF10L ARHGEF2 ARID1A ARID5B ARLN ARNT2 ARPC1B ARPC2 ARPC4 ARPC5 ARPP19 ARRDC4 ARSL ARX AS3MT ASB9 ASCL1 ASCL2 ASH1L ASIC2 ASL ASPH ASS1 ASTN2 ATF4 ATF5 ATF7IP ATOSA ATP1B2 ATP1B3 ATP2A3 ATP5F1B ATP5MC1 ATP5MG ATP6AP2 ATP6V0C ATP6V0D1 ATP6V0E1 ATP6V0E2 ATP6V1A ATP6V1B2 ATP6V1E1 ATP8B1 ATRAID ATRX AUTS2 B3GAT1 BAALC BACE1 BACE2 BAG6 BAZ2B BBLN BCAM BCAR3 BCAT2 BHLHE41 BICD1 BMPR2 BORCS7 BPTF BRINP3 BSG BTBD17 BTBD3 BTF3 BTG1 BTG2 BUB3 C12orf57 C12orf75 C18orf32 C1GALT1 C1QL1 C1QTNF4 C21orf58 C2orf69 C9orf78 CACNA1A CACNA1C CADM1 CADM2 CALB2 CALCOCO2 CALD1 CALML4 CALR CALY CAMK1D CAMK2B CAMK2D CAMK2N1 CAND1 CAP1 CAPN1 CAPNS1 CAPZB CASD1 CASR CASTOR2 CASZ1 CBLN1 CCDC167 CCDC198 CCDC28B CCDC50 CCDC69 CCDC8 CCDC91 CCND2 CCNI CCNY CCPG1 CCS CCT5 CD164 CD24 CD320 CD46 CD55 CD63 CD68 CD99 CDC42BPA CDC5L CDCP1 CDH17 CDHR3 CDK2AP1 CDK5R2 CDK5RAP1 CDKAL1 CDKN1B CDYL2 CEBPB CEBPD CEBPG CELF3 CELF4 CEP164 CEP170 CEP57 CERCAM CERS4 CERS6 CFAP92 CFAP95 CFL1 CFLAR CGNL1 CHAC1 CHCHD10 CHD3 CHD4 CHD6 CHD8 CHGA CHGB CHID1 CHMP3 CHST9 CIB2 CIT CITED2 CLDN4 CLGN CLINT1 CLIP1 CLMP CLOCK CLRN3 CLTA CLTB CLTC CLU CLVS2 CMIP CMTM6 CNKSR3 CNNM1 CNTN1 CNTN3 CNTN4 CNTNAP2 CNTNAP5 COA3 COA4 COL27A1 COL5A2 COL6A1 COL6A2 CORO1B COX5A COX5B COX6A1 COX7C COXFA4L3 CPD CPE CPEB4 CPLX2 CREB3L1 CRELD2 CRH CRIP1 CRIP2 CRMP1 CRYBA2 CSNK1A1 CSNK1E CSRNP3 CSRP1 CST3 CTBP2 CTDSPL CTHRC1 CTNNA2 CTNNBIP1 CTNND2 CTSD CTSL CTSZ CXADR CXXC4 CXXC5 CYB5A CYP27A1 CYP2J2 CYP51A1 CYRIB DACH2 DBNL DCAF16 DCAF7 DCBLD1 DCC DCDC1 DCDC2 DCTN1 DCX DDC DDIT3 DDIT4 DDOST DDX3X DDX46 DDX5 DENND2B DFFA DGKH DHRS7 DHX29 DHX32 DIAPH2 DICER1 DIP2B DIPK2A DISP3 DLGAP4 DLK1 DMAC1 DMKN DNAJA1 DNAJC1 DNAJC12 DNM1L DOCK1 DOCK10 DPEP1 DPP10 DPP4 DPP6 DPP7 DPYSL2 DSG2 DST DSTN DTNA DTX1 DTX3L DUSP16 DUSP18 DUSP26 DYNC1H1 DYNC1I1 DYNC1I2 DYNC1LI2 DYNLL1 DYRK2 ECE1 EDARADD EDNRA EFR3A EGFL7 EGLN1 EID1 EIF1 EIF2AK2 EIF3E EIF4A1 EIF4EBP1 EIF4G2 EIF4G3 ELAPOR1 ELAVL2 ELAVL4 ELK3 ELL2 ELOVL4 ELP4 EMB EMP2 ENAH ENO2 ENPP1 ENPP2 ENTPD4 EPB41 EPB41L1 EPB41L3 EPHB2 EPHX1 EPRS1 ERBB3 ERI3 ERICH3 ERICH5 ERO1B ERP29 ERRFI1 ESRRG ESYT1 ETFDH ETNK1 ETS2 ETV1 EVL EXOC5 EXOC7 EXOSC6 EZR F10 F11R FAABTP FABP5 FADS1 FAM107B FAM184A FAM219B FAM222B FAM3C FAM50A FARP1 FAT1 FAT3 FAU FAXDC2 FBRSL1 FBXO17 FBXW7 FCGRT FDFT1 FEV FFAR1 FGF14 FIBP FKBP11 FKBP1A FKBP1B FKBP2 FLVCR1 FMN2 FMNL2 FMO5 FMR1 FNBP1L FNDC3B FOCAD FOS FOXA2 FOXN3 FRMD4B FRRS1L FRY FSIP2 FSTL4 FSTL5 FXYD2 FXYD3 FXYD6 FZD1 G3BP2 GABBR2 GABRB3 GAD2 GADD45G GALNT5 GAP43 GAPDH GAREM1 GATA6 GATAD2B GBA2 GC GCC2 GCG GCH1 GCHFR GCLC GCLM GCNT2 GDAP1 GDF15 GDI1 GGH GHR GIPR GJB1 GK5 GLG1 GLIS3 GLP1R GLS GLTPD2 GLUL GLYCTK GNAI2 GNAO1 GNAQ GNAS GNB1 GNB5 GNG2 GNG3 GNG4 GNL3L GNPTAB GNS GOLGB1 GOLM1 GOT2 GPATCH2L GPC3 GPC4 GPD2 GPI GPR137B GPR37 GPX3 GPX7 GRAMD1A GRB2 GRIA2 GRIA3 GRIA4 GRIN3A GRIPAP1 GRN GRSF1 GSE1 GSK3B GSTK1 GSTP1 GTF2H2 GTF2I GTF3A GTF3C1 GUCY2C GUSB GXYLT2 H1-0 H2AC6 H2AJ H2AZ1 H4C3 HADH HAGH HDAC1 HDAC9 HECTD1 HERC2 HES1 HES6 HEXA HIF1A HINT1 HIPK2 HIPK3 HLA-A HLA-E HLTF HMGCLL1 HMGCS1 HMGN3 HNRNPA1 HNRNPH1 HOPX HPCA HS3ST5 HS6ST3 HSD17B10 HSP90B1 HSPA4 HSPA5 HSPA8 HSPB1 HSPH1 HTATSF1 HYCC1 IAPP ICA1 ID2 ID4 IDH1 IDS IER2 IFI27L2 IFI35 IFI6 IFIH1 IGF2BP2 IGFBP2 IGFBP3 IGFBP7 IGFBPL1 IL13RA1 ILRUN IMMP1L IMPA2 IMPDH1 INA INIP INPP4B INPPL1 INS INSM1 INSR INTS6 IQGAP2 IRF2BPL IRS1 IRS2 IRX1 IRX2 ISCA1 ISG15 ISL1 ITGA1 ITGB1 ITM2B ITPR3 ITPRIPL2 ITSN2 JAK1 JPT1 JTB JUNB KALRN KCNA4 KCNJ3 KCNJ6 KCNK16 KCNK17 KCNN3 KCNS3 KCTD12 KDM5A KDM5B KDM6B KIAA0040 KIAA0232 KIAA0319L KIAA0408 KIAA0586 KIAA1217 KIAA1549 KIAA1549L KIDINS220 KIF13B KIF1A KIF1B KIF21A KIF3A KIF3B KIF3C KIF5A KIF5B KIF5C KIFAP3 KISS1R KLC1 KLF13 KLF6 KLHDC10 KLHL29 KMT2C KPNA4 KPNA6 KRT19 KRT8 KRTCAP2 KSR2 KTN1 LAD1 LAMP5 LAPTM4B LARGE1 LASP1 LCOR LCORL LDHA LDHB LGALS2 LGALS3 LGALS3BP LHPP LLGL2 LMAN2 LMO2 LMO4 LMX1A LMX1B LNPEP LONP2 LONRF2 LPP LRATD1 LRATD2 LRCH2 LRIG1 LRP10 LRP5 LRPAP1 LRRC42 LRRC4C LRRFIP1 LRRN2 LRRN3 LRTM1 LSAMP LUC7L3 LY6H LYPLA1 MAB21L4 MACROH2A1 MAFB MAGI2 MAGT1 MALL MAML3 MAN1A1 MAN1A2 MANBA MANF MAP1A MAP1B MAP1LC3A MAP2 MAP2K6 MAP3K2 MAP3K20 MAP4 MAP6 MAP7D1 MAP9 MAPK1 MAPK3 MAPK6 MAPK8IP1 MAPK8IP2 MAPKAPK2 MAPRE3 MAPT MARCKSL1 MAZ MBNL1 MBNL2 MBP MBTPS1 MCF2L MCFD2 MCOLN3 MDGA1 MDK ME1 MECOM MED13 MEIS2 MEIS3 METRN MFAP2 MFHAS1 MFSD6 MGAT4A MGLL MGST1 MIB1 MICAL2 MICOS13 MID1IP1 MIDN MIMS2 MLLT11 MLLT3 MME MMUT MNX1 MOB1B MON2 MOSPD2 MPC1 MPP1 MPZL3 MROH1 MRPL41 MRPL52 MSI2 MSMO1 MSN MSRA MT-ATP6 MT-ATP8 MT-CO2 MT-CO3 MT-CYB MT-ND1 MT-ND2 MT-ND3 MT-ND4 MT-ND4L MT-ND5 MT1F MT2A MTCL3 MTHFD2 MTMR6 MTMR9 MTSS1 MX1 MXD1 MXD4 MXRA7 MYCBP2 MYDGF MYH10 MYL12A MYLIP MYO16 MYO3A MYO5A MYT1 MYT1L N4BP2 N4BP2L2 NAA20 NACA NACAD NAIP NALCN NALF1 NAP1L3 NAPA NARF NARS1 NAV3 NBEA NBL1 NCK2 NCKAP5 NCOR1 NCS1 NDUFB2 NDUFS7 NDUFS8 NDUFV2 NEBL NECTIN1 NECTIN3 NEFM NENF NEO1 NEUROD1 NEUROD4 NEUROG3 NFASC NFATC2 NFATC2IP NFE2L1 NGRN NICOL1 NIN NISCH NKTR NKX2-2 NKX6-1 NLGN1 NLGN4X NLK NME4 NONO NOSIP NOVA1 NPAS3 NPC2 NPHS1 NPM1 NPM2 NPW NPY1R NR1D1 NR1D2 NR2F2 NR3C1 NR4A1 NRCAM NRXN3 NSD1 NSD3 NSF NUCB1 NUCB2 NUMA1 NXPH4 OAZ1 OAZ2 OBSL1 OCIAD2 OCLN OGA OLFM2 ONECUT2 ONECUT3 OPCML OPTN ORMDL3 OSBPL6 OSTC P4HB PABIR1 PACSIN2 PACSIN3 PAFAH1B2 PAK2 PAK3 PAK5 PALLD PALM2AKAP2 PAM PANK3 PAPSS2 PARM1 PARP1 PARP12 PARP9 PARVB PATJ PAWR PAX4 PAX6 PAXX PBLD PBX1 PBX3 PCBD1 PCBP4 PCDH10 PCDH20 PCDH7 PCLO PCMT1 PCMTD1 PCNX2 PCP4 PCSK1 PCSK2 PCSK7 PCSK9 PDCD10 PDCD4 PDE3A PDE3B PDE4DIP PDGFA PDIA3 PDIA4 PDIA6 PDK3 PDK4 PDLIM4 PDLIM5 PDZD2 PDZD8 PEG10 PELI1 PER3 PERP PEX5L PFDN2 PFKL PFN2 PGAP1 PGAP4 PGF PGM2L1 PGPEP1 PHACTR4 PHF14 PHGDH PHKB PHLDB2 PHPT1 PHTF2 PIGT PIK3R3 PIP5K1B PITHD1 PITPNB PITPNM1 PKDCC PKIA PKIB PKN1 PLA2G12A PLAAT1 PLAC8 PLAGL1 PLCG2 PLCL1 PLD3 PLD5 PLEKHA1 PLEKHA5 PLEKHA6 PLEKHB1 PLEKHB2 PLIN2 PLK2 PLOD2 PLPP3 PLPP7 PLPPR5 PLS1 PLXNB1 PLXNC1 PNISR PNMA1 PNN POLD4 POLR1A POLR2J3 PON1 PON2 POU6F2 PPFIA1 PPIB PPIC PPM1L PPME1 PPP1CB PPP1R14B PPP1R15B PPP1R17 PPP1R1A PPP1R3B PPP3CA PPP4C PPP4R2 PPP6R1 PRAG1 PRDM16 PRDX4 PRDX6 PRKAB2 PRKAR2A PRKCH PRLR PRNP PROC PRODH2 PROM1 PROX1 PRPS2 PRR13 PRRC2B PRRT3 PSAT1 PSD PSD3 PSMA7 PSMD1 PSMD2 PSMD4 PSMD7 PSME4 PSMF1 PTBP3 PTGER3 PTMA PTMS PTPA PTPN11 PTPRA PTPRM PTPRN PURA PVR PXN QDPR QPRT QSOX1 R3HDM4 RAB17 RAB26 RAB27A RAB3B RAB3C RAB3IP RAB5B RAB6A RAB6B RABEP1 RABGAP1L RABL6 RACK1 RALGAPA1 RALGPS2 RALYL RAMP1 RANBP2 RAP1B RAP2A RASA4 RASGRP1 RASSF6 RB1CC1 RBM25 RBM3 RBM39 RCAN1 RCAN3 RDH10 RDH11 RDH12 REC8 REEP1 REEP5 RELL1 REPIN1 RET RETREG1 RETREG3 REV3L RFX3 RGL1 RGMA RGMB RGS2 RGS4 RGS9 RHEB RHOBTB3 RHOU RIC3 RIMBP2 RIMKLA RIMS2 RIPPLY2 RIPPLY3 RNASEK RNF10 RNF130 RNF150 RNF187 RNF19A RNF213 RNF220 RNF8 ROBO2 ROCK1 RORA RPH3AL RPL10A RPL11 RPL12 RPL13 RPL13A RPL14 RPL15 RPL17 RPL18 RPL18A RPL21 RPL22 RPL23 RPL23A RPL27A RPL29 RPL3 RPL30 RPL31 RPL32 RPL34 RPL35A RPL36 RPL36A RPL37 RPL37A RPL39 RPL4 RPL41 RPL5 RPL6 RPL7A RPL9 RPLP0 RPLP2 RPP21 RPS11 RPS13 RPS14 RPS15 RPS15A RPS16 RPS18 RPS19 RPS2 RPS20 RPS21 RPS23 RPS24 RPS25 RPS26 RPS27 RPS27A RPS28 RPS29 RPS3A RPS4X RPS5 RPS6 RPS6KA2 RPS6KA3 RPS7 RPS8 RPS9 RRBP1 RSRP1 RUNDC3A RUNX1T1 RYBP RYR2 S100A11 S100A13 S100A6 SAMD11 SAMD12 SAMD5 SAT2 SBDS SCAMP5 SCARB2 SCD SCG2 SCG5 SCGN SCN3A SCN3B SCN8A SCOC SDC4 SDF2L1 SEC11A SEC11C SELENOW SEMA6A SEMA6D SEPHS2 SEPTIN11 SERGEF SERINC1 SERINC2 SERPINA1 SERPINB6 SERPINE2 SERPINF2 SERPINI1 SERTM2 SET SEZ6 SEZ6L SF3B2 SFT2D2 SGCB SGPL1 SGPP2 SGSM2 SH3BGRL3 SH3GL3 SH3KBP1 SH3PXD2A SH3YL1 SHANK2 SHISA5 SHMT2 SHOC2 SHTN1 SIL1 SIM1 SINHCAF SIRT1 SIX2 SLC12A2 SLC12A5 SLC16A2 SLC16A9 SLC18A1 SLC18A2 SLC18B1 SLC25A13 SLC25A4 SLC25A5 SLC25A53 SLC25A6 SLC26A6 SLC29A1 SLC2A1 SLC2A3 SLC30A8 SLC37A4 SLC38A1 SLC38A11 SLC38A2 SLC38A3 SLC39A14 SLC43A1 SLC44A1 SLC6A4 SLC6A6 SLC7A1 SLC7A14 SLC7A2 SLC7A5 SLC8A1 SLCO3A1 SLIT3 SLITRK1 SMAD5 SMAP2 SMARCA2 SMARCA4 SMARCC2 SMARCE1 SMC2 SMCO4 SMIM14 SMIM30 SMIM32 SMTN SNAP25 SNAP91 SNCG SNRPE SNTG1 SNX27 SNX4 SOAT1 SOCS4 SORBS2 SORCS1 SOX11 SOX4 SOX5 SOX6 SOX9 SPAG16 SPAG9 SPART SPATA13 SPATS2L SPINK1 SPINT2 SPPL3 SPRED3 SPTAN1 SPTBN1 SPTBN4 SPTSSB SQSTM1 SRD5A1 SRGAP3 SSBP3 SSR2 SSR4 SST SSTR1 SSTR2 ST6GAL1 ST6GALNAC4 ST6GALNAC5 ST8SIA4 STAC STAT1 STAT3 STC1 STEAP2 STIM1 STIM2 STMN2 STON2 STOX2 STX1A STX3 STX7 STXBP1 STXBP5L SUPT5H SV2A SWAP70 SYAP1 SYCE1L SYNE1 SYNE2 SYNJ2 SYNJ2BP SYNRG SYT11 SYT13 SYT14 SYT17 SYT4 SYT6 TACC2 TAFA5 TAGLN2 TAGLN3 TANC2 TAOK1 TAPBP TARS1 TAX1BP1 TBC1D1 TBC1D4 TBC1D9 TBCB TBL1X TBL1XR1 TCAF1 TCEA1 TCEA3 TCEAL2 TCEAL9 TDG TEAD1 TENT5A TENT5B TENT5C TERF2IP TFDP2 TGFBR1 TGOLN2 THSD4 TIA1 TIAM1 TIPE1 TJP2 TLE3 TLE4 TLE5 TLN1 TM4SF4 TMCC3 TMED3 TMED5 TMED8 TMEFF2 TMEM132A TMEM132B TMEM147 TMEM160 TMEM167A TMEM178A TMEM184B TMEM190 TMEM219 TMEM233 TMEM236 TMEM238 TMEM258 TMEM37 TMEM38B TMEM45B TMEM53 TMEM54 TMEM65 TMOD1 TMSB4X TMX4 TNR TOMM34 TOR3A TOX3 TP53I13 TP53I3 TP53INP1 TPD52L1 TPH1 TPI1 TPRG1L TPST2 TPT1 TRAK2 TRANK1 TRAPPC5 TRIB3 TRIM2 TRIM8 TRIOBP TRIP12 TRIQK TSHZ2 TSPAN1 TSPAN14 TSPAN33 TSPAN5 TSPYL4 TSTD1 TTC14 TTC39C TTR TUBA1A TUBB2A TUBB2B TUBB3 TUNAR TUSC1 TXNIP UBA1 UBB UBC UBE2G2 UBE2H UBE2L3 UBE2QL1 UBE2Z UBE3C UBTF UBXN4 UCHL1 UCN3 UCP2 UGDH UGT2B7 UHMK1 UNC5C UNC5D UQCRC1 USH1C VAMP2 VAT1 VAV2 VGF VIL1 VIM VKORC1 VMP1 VPS13A VPS41 VSTM2L VTN VWA5B2 WASF2 WASL WDFY2 WDR6 WDR82 WEE1 WFS1 WNK1 WNT4 WSB2 WWOX XBP1 XPR1 XRCC5 XYLT1 YARS1 YPEL2 YWHAB YWHAG YWHAZ YY1 ZBTB7C ZC2HC1A ZC3H13 ZC3HAV1 ZDBF2 ZDHHC14 ZDHHC20 ZEB1 ZFAND5 ZFHX3 ZFP36L1 ZMAT4 ZMYM2 ZMYND8 ZNF148 ZNF292 ZNF428 ZNF503 ZNF608 ZNF638 ZNF652 ZNF706 ZNF711 ZNF827 ZNRF1 ZPLD1
